Paper: PMC11194945
Gene lists read by software from the paper's tables and supplementary files (Rummagene). Names were converted to human gene symbols, whatever the organism studied; row order is not kept.

Column: 12864_2024_10524_MOESM5_ESM.csv--Name
Genes (6): FOSB, FOS, ATF7, NFE2, JDP2, ATF2
